Paper: PMC5589808 (part 2 of 2)
Gene lists read by software from the paper's tables and supplementary files (Rummagene). Names were converted to human gene symbols, whatever the organism studied; row order is not kept.

Column: 41598_2017_10983_MOESM8_ESM.xlsx-DOWN_GENES_FOLD_CAHNGE_2_SERPI-GeneSymbol
Caption: Table s7
Genes (400): AARS1, ABCA1, ADAM11, ADAMTS10, ADAMTS13, ADAMTS6, ADM2, ADPRM, ADTRP, AHR, AK5, AK8, ALDH1A3, ALDH1L2, ALS2, ANAPC1, ANK2, ANKRD1, ANKRD11, AP1AR, AREG, ARG2, ARHGAP26, ARHGEF2, ARHGEF28, ASB1, ASNS, ASPN, ASS1, ATF3, ATF4, AVPI1, BACH1, BEND7, BEST1, BLTP3A, BMP2, BMP6, BNC1, BTG1, C11orf91, C12orf56, C19orf18, C19orf73, CALN1, CARD9, CARS1, CBLB, CBS, CCDC169, CCSER2, CD274, CDC42EP2, CDH4, CDK17, CEBPB, CEBPG, CH25H, CHAC1, CIMAP1B, CLDN1, CLEC12B, CLMN, CNIH2, CNST, COL5A3, COLGALT2, CORO2B, COX19, COXFA4L2, CPED1, CREB5, CRHBP, CSGALNACT2, CSTA, CTH, CTSC, CXCL2, CXCL3, CXCL8, DDAH1, DDIT3, DDIT4, DDX10, DIRAS1, DLC1, DMBT1, DNAH5, DUSP1, DUSP16, DUSP5, DYRK3, E2F5, EEF2KMT, EGR2, EIF2S2, EIF4EBP1, EPHB1, ERBB3, ERBIN, EREG, ERN1, ERRFI1, ESM1, ETS2, ETV4, ETV5, EXOSC6, FAM167A, FAM177B, FAM241A, FAM24B, FAM86B1, FAM90A1, FBXO27, FGF2, FLRT1, FLYWCH1, FOSL1, FOXC1, FOXQ1, FUT1, FZD9, G0S2, GADD45A, GBP5, GCLC, GCNT2, GDF15, GFPT1, GLI1, GOT1, GPATCH4, GPCPD1, GPRC5A, GPT2, GRPEL2, GTPBP2, GUCY1A2, H1-0, HAX1, HBEGF, HDAC9, HECW2, HEY1, HKDC1, HMGA1, HMGA2, HRK, IARS1, IDNK, IFRD1, IGFBP1, IGFBP3, IGSF1, IL12A, IL13RA2, IL1A, IL1B, IL20RB, IL26, IL4R, IL6, INHBE, ISL2, ITPRIP, JAG1, JDP2, JMJD1C, JMY, KCNG1, KCNT2, KCTD15, KCTD16, KDM7A, KIT, KLF11, KLF4, KLF5, KLHDC7B, KPRP, KRT32, KRT33B, KRT34, KRT83, KRTAP4-8, LAD1, LARP6, LBX2, LCE2A, LIF, LONP1, LONRF1, LRRC2, LRRC75B, LRRC8D, LTF, LTO1, LURAP1L, LZTS3, MAFF, MAGI1, MAP1LC3B, MDGA2, METTL27, MFHAS1, MGLL, MICALL1, MKNK2, MKX, MMP1, MSC, MTHFD2, MTHFD2L, MXD1, MXI1, MYC, MYL5, NCOA7, NDST2, NECAB2, NEURL2, NGF, NHSL1, NIBAN1, NLRP10, NOXA1, NPIPA1, NPIPA2, NPIPA5, NPIPB15, NPIPB5, NPIPB9, NRROS, NTRK3, NUDT4, NUPR1, NXPH4, OCLN, ODC1, OPLAH, OR2T8, ORM1, OSBPL6, OSCAR, OXCT2, OXR1, PALM2AKAP2, PAQR5, PCK2, PDE4C, PDE4D, PDE9A, PFN4, PHGDH, PITPNC1, PKD1, PLA2G4C, PLCB1, PLCB2, PLIN4, PMAIP1, PNLIPRP3, POU6F1, PPIL4, PPM1M, PPP1R15A, PREX1, PRKCE, PROSER2, PRSS27, PSAT1, PSPH, PTPDC1, PTPRH, PTX3, PVR, RAB33A, RAB3IL1, RAI14, RASSF8, RBCK1, RCAN1, RETREG1, RGP1, RGS9, RIMKLB, RIMS3, RIPK2, RMND1, RND3, RNF185, RNF41, ROBO4, RPH3AL, RPS24, S100P, S1PR1, SAMD4A, SDCCAG8, SERPINB2, SERPINF1, SESN2, SGK1, SH2D5, SH3RF3, SHB, SHMT2, SLC14A1, SLC1A4, SLC1A5, SLC22A15, SLC2A14, SLC2A3, SLC38A1, SLC3A2, SLC4A7, SLC6A9, SLC7A1, SLC7A11, SLC7A5, SLC7A7, SMIM13, SMKR1, SMOX, SMPD3, SMYD3, SNAPC1, SOCS2, SPATA4, SPIN3, SPIRE1, SPRR2A, SPRR2D, SPRR2E, SPRR2F, SPRY2, ST3GAL1, ST6GALNAC3, STK32B, SYBU, SYNE3, SYT7, SYTL3, TAF4B, TCEA1, TCP11L2, TFB2M, THBD, TIMM44, TMC7, TMEM200A, TMEM225B, TMEM268, TMEM71, TMEM79, TMPRSS15, TNFAIP6, TNNT1, TNPO1, TRABD2B, TRIB3, TSC22D3, TSEN15, TTC16, TTC39B, TUBE1, TUFT1, TXNRD1, UAP1, UBASH3B, UCP2, ULBP1, UNC5B, UPP1, USP25, USP36, USP53, VAC14, VEPH1, VLDLR, WARS1, WDR33, WDR45, XAF1, XPOT, YAF2, YARS1, ZDHHC11, ZFAND2A, ZMAT1, ZMYND12, ZNF419, ZNF502, ZNF585A, ZNF623, ZNF737, ZNF768, ZNF773, ZPR1

Column: 41598_2017_10983_MOESM3_ESM.xls-Table_s2_ALL_ENTITIES_TG1_OS_v-GeneSymbol
Caption: Table s2
Genes (1084): ABCA6, ABCB5, ABCC3, ABCC6, ABCE1, ABHD15, ABLIM1, ABLIM2, ABRAXAS2, ABTB3, ACBD3, ACBD5, ACO1, ACSS1, ACTR2, ADA2, ADAM15, ADAM9, ADAMTS1, ADCY7, ADGRG1, ADGRG2, ADGRL3, ADH1A, ADH1B, ADH1C, ADH5, ADM, ADORA2B, ADPRH, AGTR1, AHNAK, AHR, AKAP8, AKR1B1, AKR1B10, AKR1B15, AKR1C1, AKR1C3, AKR1C4, ALAS2, ALCAM, ALDH2, ALDH3A2, ALDH7A1, ALDH9A1, AMACR, AMBP, AMY1C, ANAPC7, ANGPTL5, ANKRD11, ANKRD12, ANKRD36, ANO8, ANP32A, ANXA2, ANXA7, AOC3, AOX1, AP1S3, AP4S1, APLN, APOC1, APOD, APOE, ARAP2, AREG, ARFIP1, ARHGAP11A, ARHGAP6, ARHGEF15, ARL14EP, ARSG, ARSJ, ARVCF, ASB16, ASF1A, ASS1, ATF3, ATG4C, ATMIN, ATP13A2, ATP1A2, ATP2A2, ATP2B3, ATP2B4, ATP5MGL, ATP6V1H, ATP8A1, ATRNL1, AZGP1, AZI2, BAG4, BANK1, BARHL1, BBIP1, BBOX1, BBS1, BCL7B, BCLAF3, BICRA, BIRC3, BLID, BLOC1S4, BLZF1, BMI1, BMPER, BNC2, BOD1, BOLA3, BPNT1, BRWD1, BTBD7, BTN2A1, C11orf87, C16orf54, C17orf58, C17orf67, C18orf32, C19orf73, C1QTNF1, C1RL, C1orf21, C2orf72, C3, C4B, C7, CA14, CALCOCO2, CAMKK1, CAND1, CAPN3, CAPZA2, CARD16, CARF, CC2D2A, CCDC102B, CCDC107, CCDC125, CCDC158, CCDC169, CCDC172, CCDC57, CCDC68, CCDC69, CCDC88A, CCK, CCL3L3, CCM2, CCN5, CCNYL1, CCR1, CCRL2, CCZ1, CD163, CD2AP, CD36, CDC14B, CDC42EP4, CDHR3, CDK11A, CDKL5, CEACAM1, CEACAM20, CEBPZOS, CELF2, CELF6, CEMIP, CENPF, CENPK, CENPM, CENPW, CEP112, CEP126, CERS6, CES1, CETN3, CFAP20DC, CFAP263, CFAP36, CFAP69, CFB, CFD, CFHR3, CH25H, CHD2, CHI3L2, CHODL, CHORDC1, CHRDL1, CHTOP, CIB4, CIDEB, CIDEC, CIITA, CISD2, CISH, CKLF, CLASP1, CLCA2, CLDN1, CLDN23, CLDN4, CLEC3B, CLIP4, CLMN, CLN8, CMKLR2, CNKSR3, CNTLN, CNTN5, COA4, COL4A6, COL5A3, COL6A3, COL9A2, COLEC12, COLGALT2, COPG2, CORO2B, COX11, COX20, COX5A, COX6A2, COXFA4L2, CPA6, CPAMD8, CPED1, CRAMP1, CREB5, CREBBP, CRIM1, CRNKL1, CRY1, CRYBG3, CSGALNACT1, CSNK2A1, CSTA, CTNND2, CTRC, CTSC, CTSS, CXCL2, CXCL3, CXCL5, CXCL8, CYLD, CYP1B1, CYP3A7, CYRIA, DAGLA, DCAF12L2, DCBLD2, DCDC2, DCLRE1B, DDAH1, DDIT3, DDIT4, DDX6, DEFB121, DEPDC1, DEPP1, DGAT2, DGKG, DHFR, DHFR2, DHRS9, DHRSX, DIDO1, DKK3, DMKN, DNAJC1, DNAJC25, DNMT1, DOP1B, DPY19L4, DSEL, DTNB, DUSP11, DUSP22, DUT, DYDC2, DYNC1H1, DYNC2H1, DYNC2LI1, DYNLT2B, DYRK1A, EBF1, EBF2, EBF3, ECM2, EDARADD, EEF2KMT, EIF1B, EIF2S2, EIF4E, EIF5B, ELOVL7, EMC4, ENAH, ENOX1, ENPP2, ENTPD3, EPB42, EPGN, EPHX1, ERAP1, ERCC4, ERMARD, ESR1, ETV5, EVI2A, EVI2B, EVI5, EXOSC5, F2R, F2RL2, FABP3, FAH, FAM107A, FAM133B, FAM162B, FAM185A, FAM199X, FAM43A, FAM86B2, FAM8A1, FAR2, FARSB, FAS, FASTKD2, FBN1, FBXO31, FCN3, FERMT1, FGF2, FGFR1, FGFR1OP2, FGR, FKBP5, FLVCR2, FMO2, FMO3, FNBP1, FOXC1, FOXG1, FPGT, FPR2, FPR3, FRAS1, FRS3, FSTL5, FTCDNL1, FTHL17, FUBP1, FXN, FZD4, FZD6, G0S2, G2E3, GALNT15, GCFC2, GDAP1L1, GDF5, GDF6, GHSR, GJA1, GJB4, GK, GLIS2, GLUL, GMDS, GNA13, GNG2, GNRH2, GOLIM4, GPALPP1, GPATCH8, GPCPD1, GPD1L, GPD2, GPNMB, GPR65, GPRASP2, GPRC5A, GREB1, GRK5, GRM1, GSE1, GSG1, GUCA2B, GUCY1A1, GYPC, H2AZ2, HAS1, HAUS4, HAUS7, HDAC9, HEATR5A, HEATR5B, HERC6, HIGD1A, HIPK2, HLA-DMA, HLA-DMB, HLA-DOA, HLA-DPA1, HLA-DPB1, HLA-DQB1, HLA-DRA, HLA-DRB1, HLA-DRB3, HLA-DRB4, HLA-DRB5, HMGA2, HMGN2, HNRNPCL1, HNRNPLL, HNRNPR, HNRNPU, HOPX, HOXB7, HP, HPR, HPSE, HRC, HSD11B1, HSPA4L, HSPA9, HSPE1, HYCC1, ICMT, ID1, ID4, IDNK, IDO1, IDO2, IFNGR1, IFRD1, IFT74, IFTAP, IGFBP1, IGFBP2, IKZF5, IL17D, IL18R1, IL18RAP, IL1R2, IL36B, IL37, IL6R, IMPA1, IMPACT, INHBB, INTS2, IPO8, IRAK1BP1, IRS1, ISM1, ITGA2, ITGAX, ITPR3, IYD, JADE2, JAK2, KATNAL2, KAZN, KCNE3, KCNK5, KCNMA1, KDSR, KEL, KGD4, KIAA1958, KIF3C, KIF7, KIT, KITLG, KLRC3, KLRC4, KMT2C, KPNA5, KRT18, KRT5, KRTAP10-10, KRTAP10-5, KRTAP11-1, KRTAP12-2, KRTAP13-4, KRTAP19-1, KRTAP19-2, KRTAP19-5, KRTAP20-1, KRTAP4-1, KRTAP5-2, KRTAP6-1, KRTAP6-3, KSR2, KYNU, LAMA4, LAMC2, LAMP2, LBP, LDLRAD3, LEMD3, LGALS9, LGI3, LGR6, LIG4, LMBR1, LMO2, LONP2, LPAR1, LPIN1, LRATD2, LRIF1, LRP8, LRRC32, LRRC36, LRRC49, LRRC8B, LRRCC1, LRRD1, LRRK2, LRRN4CL, LSAMP, LTO1, LY6K, MAGEA8, MAGI1, MAN1C1, MAN2A1, MAP2, MAP2K6, MAP3K20, MAPK8, MATN3, MBD4, MCTP1, MDH1B, MDM2, MDN1, MED7, MEOX2, MEST, MFNG, MFSD2A, MGST1, MIA2, MIOX, MKX, MMD, MMP3, MMP9, MMRN2, MOK, MPLKIP, MRO, MRPL32, MRPL35, MS4A7, MSMO1, MSN, MTERF1, MTHFD2L, MTMR2, MTSS1, MYBPC3, MYLIP, MYO15B, MYO1B, MYO3A, MYSM1, NAA25, NAA30, NACA2, NALF1, NCAPG2, NCAPH, NCBP2, NCS1, NDFIP2, NDRG3, NDST1, NDUFA6, NDUFAF8, NECTIN3, NEIL3, NEURL1, NF1, NFU1, NHEJ1, NLGN1, NME1, NOB1, NOLC1, NOP56, NOPCHAP1, NPC1, NPHS2, NPIPB15, NPR3, NPY2R, NQO1, NR1D2, NR3C2, NR4A2, NR6A1, NRG2, NRP1, NRXN1, NTNG1, NTSR1, NUGGC, NUP58, OAF, OAS1, ODAD2, ODF2L, ODR4, OGA, OLFM3, OLFML2A, OMD, OPN1MW, OPN4, OR10G4, OR1J4, OR2M7, OR3A3, OR4A15, OR51I2, OR5H1, OSBPL8, OTOA, OXCT2, PA2G4, PABIR3, PAICS, PAIP1, PAMR1, PAPPA2, PARD6G, PARG, PARP4, PCBD2, PCDH18, PCDH19, PCDHGC4, PCMTD1, PCSK1, PDCD11, PDCD5, PDCD6IP, PDGFRA, PDK4, PEAR1, PEDS1, PEG10, PER2, PGAM4, PHACTR2, PHC1, PHF5A, PHLDA1, PHLDB2, PHLPP1, PIAS4, PIGL, PIN4, PIP, PKP4, PLA2G4A, PLAAT4, PLAAT5, PLAC9, PLEKHA5, PLEKHA6, PLEKHA8, PLEKHG4, PLIN2, PLIN4, PLP1, PLPP2, PLPP3, PLPPR4, PLXNA2, PMAIP1, PNLIPRP3, PNPT1, POFUT1, POLI, POLR1B, POLR3C, POLR3E, POU6F1, PPARG, PPARGC1B, PPFIBP1, PPIAL4A, PPIAL4G, PPIL6, PPL, PPP1R21, PPP1R3C, PPP1R3E, PPP4R1, PRAMEF5, PRDM2, PRDM8, PREX1, PREX2, PRKAA1, PRKRIP1, PRL, PRMT7, PROK1, PROS1, PRP4K, PRPH, PRR13, PRRX2, PRSS36, PRUNE2, PSCA, PSIP1, PSMG4, PSTK, PTGER2, PTGES, PTGFR, PTGIS, PTK2B, PTMA, PTP4A2, PTPN4, PTPRC, PTPRQ, PTX3, PYGL, QKI, R3HDM1, RAB27B, RAB32, RAB33B, RAB4A, RABEPK, RALGPS2, RAPGEF3, RASA2, RASD1, RBBP6, RBM43, RBMS1, RBMX, RBMY1B, RBP4, RCAN1, RCBTB2, RCOR3, RDH11, RELN, REPS2, RETREG1, RFFL, RGS18, RGS2, RGS5, RHNO1, RIGI, RIMS3, RINT1, RIPOR2, RIPOR3, RNF13, RNF166, RNF2, RNF214, RNF215, RPGR, RPL17, RPL21, RPL26, RPN2, RPS12, RPS27A, RPS3A, RRP15, RSU1, RTN4RL1, RUFY3, S100P, S1PR3, SAA1, SAMD4A, SAMSN1, SAMTOR, SAP30BP, SAXO6, SBSN, SCN2B, SCN9A, SCYL2, SDCCAG8, SEC24B, SEC63, SECTM1, SELENOI, SELENOP, SELL, SEMA3A, SERAC1, SERPINA3, SERPINB2, SET, SETD4, SFR1, SFTPB, SGPP2, SH2D1A, SHISA5, SHMT1, SIMC1, SINHCAF, SIPA1L3, SIRPB1, SKA3, SKP1, SLAMF1, SLC12A7, SLC14A1, SLC16A12, SLC16A4, SLC16A6, SLC16A9, SLC19A3, SLC1A4, SLC22A23, SLC25A25, SLC25A30, SLC26A4, SLC2A11, SLC2A14, SLC2A5, SLC30A2, SLC30A3, SLC30A6, SLC35A3, SLC38A6, SLC43A2, SLC43A3, SLC4A1, SLCO3A1, SMAP2, SMARCA2, SMC4, SMC5, SMCHD1, SMG1, SMURF1, SNRPC, SNRPD3, SNRPE, SNRPG, SNTG1, SOAT1, SOCS6, SON, SORD, SP140, SPAG16, SPAG9, SPATA18, SPATA20, SPATA24, SPATA9, SPATS1, SPIN1, SPIN4, SPON1, SPRR2A, SPRR2E, SPRR2F, SPRY1, SPTA1, SPTLC1, SPTY2D1, SQLE, SRGN, SRP19, SRP9, SSX2IP, ST13, ST8SIA1, STAG2, STAM2, STAR, STAT5A, STC2, STEAP2, STIM1, STK17B, STK36, STK39, STX7, STXBP4, STXBP5L, STYK1, SUFU, SUGT1, SULT1A2, SULT1C2, SUPV3L1, SURF4, SUSD2, SYN2, SYNE3, SYNGR3, SYTL2, SZT2, TAF1D, TARDBP, TAS2R31, TAS2R50, TBC1D8, TBC1D8B, TBCD, TBX3, TBXAS1, TCAF1, TCF19, TCF7L2, TCIM, TCL1B, TDRD9, TENT5B, TERF1, TFAM, TFCP2, TFDP3, TFEC, TFPI, TGFBR3, THSD7A, THUMPD1, TIMP4, TK2, TLE1, TLR1, TLR3, TM4SF1, TM4SF4, TMCO4, TMED10, TMEM100, TMEM129, TMEM144, TMEM201, TMEM259, TMEM260, TMEM71, TMEM87A, TMSB4X, TMT1A, TMT1B, TMTC1, TNFAIP3, TNFAIP8, TNFRSF1A, TOLLIP, TOP6BL, TPM3, TRA2B, TRABD2A, TRAF3, TRAF7, TRARG1, TREM1, TRERF1, TRIM10, TRIM14, TRIM22, TRIM23, TRIM33, TRIM47, TRIM6, TRIM63, TRIM66, TRIQK, TRNP1, TRPC6, TRPS1, TRUB1, TRUB2, TSPAN3, TSPYL2, TTC12, TTLL9, TUG1, TUT4, TWSG1, TXLNB, TXNL1, TYSND1, TYW3, UBA2, UBAP2L, UBR3, UBTD2, UBXN2B, UEVLD, UFM1, UGGT2, UGT2B11, UNC80, UNK, UQCRC2, URB2, USP47, USP6, USP6NL, UTY, VAT1L, VAV2, VEGFA, VIT, VNN1, VPS13B, VRK2, WAPL, WASF3, WBP11, WDR3, WDR89, ZBED1, ZBTB1, ZC2HC1A, ZC3H7B, ZCCHC24, ZDHHC21, ZFYVE16, ZG16B, ZNF10, ZNF197, ZNF207, ZNF222, ZNF23, ZNF254, ZNF319, ZNF320, ZNF331, ZNF33A, ZNF354A, ZNF385D, ZNF423, ZNF430, ZNF442, ZNF479, ZNF493, ZNF506, ZNF528, ZNF577, ZNF587B, ZNF638, ZNF660, ZNF675, ZNF701, ZNF714, ZNF727, ZNF728, ZNF729, ZNF732, ZNF736, ZNF737, ZNF738, ZNF740, ZNF85, ZNF850, ZNF90, ZNF99, ZNFX1, ZNG1E, ZPLD1

Column: 41598_2017_10983_MOESM6_ESM.xls-TAble_s4_ALL_ENTITIES_TG1_AD_vs-GeneSymbol
Caption: Table s5
Genes (248): AADAC, ABCB4, ABHD4, ABLIM1, ACACB, ACSS1, ACSS2, ACTA1, ACVR1C, ADAMTS15, ADGRB2, ADGRG1, ADH1A, ADH1C, ADH4, ADIPOQ, ADIRF, ADORA2B, ADPRH, ADRB2, AGT, ALDH1A1, ALDH1L1, AMBP, ANGPTL5, ANK1, ANK3, ANXA10, AQP7, ASPA, ATF3, ATP1A2, ATP8A1, AZGP1, BATF3, BDKRB1, BIRC3, C14orf180, C1QTNF4, CACNA2D3, CALN1, CAMK1G, CCDC197, CCL3, CCL3L3, CCRL2, CDK15, CEACAM1, CEBPA, CES1, CFD, CHAC1, CHI3L2, CHST4, CIDEB, CLDN23, CLMN, CNIH3, CNTFR, CNTNAP3, COL4A6, CORO2B, CREB3L3, CREB5, CXCL14, CYP1A1, CYTIP, DYDC2, ENTPD3, EPHX1, ERMN, FADS1, FAM107A, FAM151A, FAM162B, FAM180A, FCRLA, FGF2, FLNC, FMNL1, FRMD4A, G0S2, GARIN1A, GDF5, GHSR, GOLGA6A, GPBAR1, GPD1, GPRC5A, GPX3, GRIK2, GRK5, HLA-DMA, HLA-DMB, HLA-DOA, HLA-DPA1, HLA-DPB1, HLA-DQA1, HLA-DQB1, HLA-DRA, HLA-DRB1, HLA-DRB3, HLA-DRB4, HLA-DRB5, HP, HPR, HRC, HSD11B1, IDO2, IGFBP1, IL17RC, IL17RE, IL1B, IL36B, IL6R, IL7R, INHBE, INPP4A, ITGA7, ITGAX, ITGB2, ITIH3, IYD, JUP, KCNB1, KCNMA1, KLB, KRT19, KRTAP11-1, KY, LAMA3, LAMB3, LDHD, LETM2, LGALS12, LIF, LIPE, LPIN1, LPL, LRRC32, LRRC36, LSS, LY6K, MAD2L2, MAN1B1, MAN1C1, MAST4, MCTP1, MFN2, MGAT3, MGAT5B, MICAL3, MMP1, MMP3, MMRN2, MORN3, MOXD1, MROH2A, MYO5C, NEK10, NIBAN1, NPHS2, NT5E, OAS1, OAS2, ODF2L, OLFML2A, OTOP3, PCDHGB4, PDE1C, PHF3, PKD2L1, PKDCC, PLAAT4, PLCXD2, PLEKHG4, PLEKHS1, PLPPR4, PLXDC1, PM20D1, PNLIPRP3, PNPLA2, PPP1R1A, PPP1R1B, PPP2R1B, PRAMEF15, PRAMEF4, PRAMEF5, PREX1, PRKAR2B, PRXL2A, PSG1, PSG8, PSG9, PTGDR2, PTGER3, PYGB, RAB38, RAB7B, RERGL, RTN4RL1, RYR2, SCIN, SCN9A, SEL1L3, SELL, SERPINI2, SETD5, SHANK2, SIGLEC15, SLC13A4, SLC14A1, SLC2A5, SLC30A2, SLC5A11, SLC6A9, SLC7A5, SMCO1, SORBS1, SOX9, SPP1, SPTA1, ST6GALNAC3, STAT5A, STXBP5L, SULT1A2, SYNE3, TFEC, THBD, TIAM1, TJP2, TLR3, TMEM229B, TNFRSF11A, TNFRSF14, TNFSF10, TRANK1, TRIM66, TRIO, TTC9B, TYRO3, UBD, UGT1A6, VMO1, VNN1, VSIG4, ZFP3, ZG16B
